Gene lists read by software from the paper's tables and supplementary files (Rummagene). Names were converted to human gene symbols, whatever the organism studied; row order is not kept.

Genes (28): AREG BMP4 CCN5 CDH1 CDK19 CDX2 CIC DNAJB6 EFNA1 EFNA2 EFNA4 FA2H FST GDF2 HMGA1 HOXB3 HTATIP2 IFT88 KDM5B KIF3A MED16 NDRG1 NPPB PDCD4 REST SFN UGDH WWC1
Column: 41598_2024_68952_MOESM1_ESM.pdf-2-Upstream_regulator

Genes (20): ACTA2 CDH1 CDH5 CDX2 CGA CGB2 ERVFRD-1 ERVW-1 GAPDH GATA3 GCM1 HSD11B2 KLF4 KRT7 KRT8 MMP2 OCLN OVOL1 TEAD4 TJP1
Column: 41598_2024_68952_MOESM1_ESM.pdf-7-Target

Paper: PMC11303561
